Paper: PMC9197066
Gene lists read by software from the paper's tables and supplementary files (Rummagene). Names were converted to human gene symbols, whatever the organism studied; row order is not kept.

Column: pcbi.1010172.s007.docx-0-Gene
Caption: and both weighting functions allowed us to identify a new neuroticism gene, NARF (see **S4 Text**)  SumSTAAR procedure in application to real data.(DOCX)  Click here for additional data file
Genes (10): AGBL1, CSNK1G1, FBXL19, ME3, NARF, NOS1, PHAX, RPP21, SLC25A37, TRIM39-RPP21
